Paper: PMC8761914
Gene lists read by software from the paper's tables and supplementary files (Rummagene). Names were converted to human gene symbols, whatever the organism studied; row order is not kept.

Column: ijgm-15-379.nxml--Gene_Symbol
Caption: top ten genes as hub genes according to connectivity degree in the PPI network (**Table 2**)  Top Ten Hub Genes with the Highest Degree of ConnectivityCDH1KRT5KRT14EGFRFLGLORDSG1CDSNDSPPKP1
Genes (9): CDH1 CDSN DSG1 DSP EGFR FLG KRT14 KRT5 PKP1
